Paper: PMC12357052
Source: Rummagene, which extracts columns of genes from supplementary tables. Genes are given as human symbols even where the study used another organism, and not in the table's order.

Column: mmc1.docx-1-Primary_antibody
Genes (12): VCL MMP2 TEAD4 WIPF1 KRT7 HLA-G TLN1 ACTN4 ITGA5 YAP1 ITGA6 VIM

Column: mmc1.docx-3-Protein
Genes (60): CDY2A MB MSH6 RECQL5 LYN GPI DLG5 FRMD4A KALRN ACTN4 ACTB WIPF1 MROH2A ERICH3 TUT4 PLEC H2AC4 KRT13 IGH LRBA HBA1 RAMACL GPC6 H4C11 RRBP1 THRAP3 DBN1 PSD4 GJA10 VPS13D EFHD1 CXCR4 EHD3 IGLL1 SPC25 QRFPR CTBP2 ACTN1 DRAP1 WASL RIMS1 MYH14 TMSB4X MT-ND4L KRT6A FAM3C ACTC1 VIM TAOK2 TLN1 AFDN UCHL5 S100A8 ITIH3 CDH23 CYP7A1 DOCK4 GAP43 PDHX H2BC9

Column: mmc1.docx-4-Gene
Genes (83): PPP1R14B LRRC32 RPL29 RPL37 DGKZ MFAP2 CAPG KCTD12 S100A11 HLA-G CD276 LITAF TCF7L2 SLC39A8 TMEM50A PLK2 XBP1 RALBP1 QSOX1 ISG15 S100A4 CSTB KRT17 RPL37A ADA COTL1 PDIA6 WIPI1 RPL13 MXRA8 TMSB10 MORF4L2 SEC61G WFS1 RABAC1 YWHAZ RPL28 SELENOM RPL39 FLNB LAPTM4A KLF6 RPS24 KIF21A N4BP3 CORO1B FHL2 KRTCAP2 TMEM256 PYGL RPS17 COL27A1 TPM1 ADAMTS1 CAV1 ITGA5 WIPF1 AIF1L CNPY3 MAP7D3 HLA-B ENG PROCR RALB SYDE1 RPL9 RPS27L GPX8 ACAN CALR LAIR2 SOX4 TLE5 JPT1 B2M FSTL3 SDF4 TMEM219 PRSS8 RPL18A FBLIM1 SLC16A3 SH3BGRL3

Column: mmc1.docx-4-Gene_1
Genes (84): RPL12 AGTRAP MT1E PON2 GAPDH ACTB EPSTI1 PPIB CHCHD10 INSIG1 RGS16 FOSL2 ADAM8 LIMA1 SLCO4A1 PFKP PLOD2 SYT8 CA2 CAP1 OSR2 ID3 CEBPB PGF GLIPR1 BRI3 C12orf75 CITED2 CLDN19 SPON2 TFPI VASP TUBB6 FABP5 HAPLN3 ANXA4 CD63 GRB2 SERPINB6 TMEM14A ERO1A CKS1B ACTG1 MIF IMPA2 ARHGDIB IFITM3 IL2RB CALU AP3S1 GCM1 PPIA SDC4 COL4A1 PLOD1 ABCA7 PTPRF GPR146 MYADM SH3BP5 ERBB2 PDLIM5 LPCAT1 KRT10 NRIP1 TAGLN2 TNNI2 LY6E MYCN LGALS1 HPGD KDELR3 IL1RAP ADAM12 MAN1A2 APOC1 DIO2 CNN2 VKORC1 NOTUM EFNA1 CCR1 GCSH KRT19

Column: mmc1.docx-4-Gene_2
Genes (83): CMTM3 TOMM20 BZW2 TSPO FABP7 MYDGF PXN CDKN1C GLRX JUNB LDHA CAVIN3 GM2A IGFBP3 TNFAIP3 MFAP5 EIF4EBP1 SRI CAV2 ID1 HLA-C TMED10 MT1H EBI3 GPX4 ANGPTL4 C1QTNF6 MGST1 SH3GLB1 FAM110A LOXL1 ASCL2 LHFPL6 SLC25A19 TSC22D3 VGLL3 HTRA4 CALD1 TAP1 CAPN6 CLTB RPS6 FXYD5 CALM3 UPP1 SSR3 PLIN2 GALNT2 ISG20 CSF1R RAB8B KRT8 CD9 ABRACL MT1G TYMP MTDH AFAP1 ADAM15 TUBA1C COL4A2 SNAI1 CXCR6 RFK EFHD2 HEG1 TGFB1 PLAC8 HPCAL1 MT1X NPC2 COLGALT1 IGSF8 MT1F LY6K HLA-E AXIN2 S100A6 TIMP1 LAMA4 HMOX1 NICOL1 HSPA2
